Gene lists read by software from the paper's tables and supplementary files (Rummagene). Names were converted to human gene symbols, whatever the organism studied; row order is not kept.

Genes (325): ABL1 AKT1 AKT2 AKT3 APC APC2 APPL1 AR ARAF ARNT ARNT2 AXIN1 AXIN2 BAD BAX BCL2 BCL2L1 BCR BID BIRC2 BIRC3 BIRC5 BMP2 BMP4 BRAF BRCA2 CASP3 CASP8 CASP9 CBL CBLB CBLC CCDC6 CCNA1 CCND1 CCNE1 CCNE2 CDC42 CDH1 CDK2 CDK4 CDK6 CDKN1A CDKN1B CDKN2A CDKN2B CEBPA CHUK CKS1B COL4A1 COL4A2 COL4A4 COL4A6 CREBBP CRK CRKL CSF1R CSF2RA CSF3R CTBP1 CTBP2 CTNNA1 CTNNA2 CTNNA3 CTNNB1 CUL2 CXCL8 CYCS DAPK1 DAPK2 DAPK3 DCC DVL1 DVL2 DVL3 E2F1 E2F2 E2F3 EGF EGFR EGLN1 EGLN2 EGLN3 ELOB ELOC EP300 EPAS1 ERBB2 ETS1 FADD FAS FASLG FGF1 FGF10 FGF11 FGF12 FGF13 FGF14 FGF16 FGF17 FGF18 FGF19 FGF2 FGF20 FGF21 FGF22 FGF23 FGF3 FGF4 FGF5 FGF6 FGF7 FGF8 FGF9 FGFR1 FGFR2 FGFR3 FH FLT3 FLT3LG FN1 FOS FOXO1 FZD1 FZD10 FZD2 FZD3 FZD4 FZD5 FZD6 FZD7 FZD8 FZD9 GLI1 GLI2 GLI3 GRB2 GSK3B GSTP1 HDAC1 HDAC2 HGF HHIP HIF1A HRAS HSP90AA1 HSP90AB1 HSP90B1 IGF1 IGF1R IKBKB IKBKG IL6 ITGA2 ITGA2B ITGA3 ITGA6 ITGAV ITGB1 JAK1 JUN JUP KIT KITLG KLK3 KRAS LAMA1 LAMA2 LAMA3 LAMA4 LAMA5 LAMB1 LAMB2 LAMB3 LAMB4 LAMC1 LAMC2 LAMC3 LEF1 MAP2K1 MAP2K2 MAPK1 MAPK10 MAPK3 MAPK8 MAPK9 MAX MDM2 MECOM MET MITF MLH1 MMP1 MMP2 MMP9 MSH2 MSH3 MSH6 MTOR MYC NCOA4 NFKB1 NFKB2 NFKBIA NKX3-1 NOS2 NRAS NTRK1 PAX8 PDGFA PDGFB PDGFRA PDGFRB PGF PIAS1 PIAS2 PIAS3 PIAS4 PIK3CA PIK3CB PIK3CD PIK3CG PIK3R1 PIK3R2 PIK3R3 PIK3R5 PLCG1 PLCG2 PLD1 PML PPARD PPARG PRKCA PRKCB PRKCG PTCH1 PTCH2 PTEN PTGS2 PTK2 RAC1 RAC2 RAC3 RAD51 RAF1 RALA RALB RALBP1 RALGDS RARA RARB RASSF1 RASSF5 RB1 RBX1 RELA RET RHOA RUNX1 RUNX1T1 RXRA RXRB RXRG SHH SKP2 SLC2A1 SMAD2 SMAD3 SMAD4 SMO SOS1 SOS2 SPI1 STAT1 STAT3 STAT5A STAT5B STK36 STK4 SUFU TCF7 TCF7L1 TCF7L2 TFG TGFA TGFB1 TGFB2 TGFB3 TGFBR1 TGFBR2 TP53 TPM3 TPR TRAF1 TRAF2 TRAF3 TRAF4 TRAF5 TRAF6 VEGFA VEGFB VEGFC VEGFD VHL WNT1 WNT10A WNT10B WNT11 WNT16 WNT2 WNT2B WNT3 WNT3A WNT4 WNT5A WNT5B WNT6 WNT7A WNT7B WNT8A WNT8B WNT9A WNT9B XIAP ZBTB16
Column: 13046_2019_1494_MOESM1_ESM.xlsx-KEGG_pathways_enrichment_analys-Unnamed_2
Caption: analysis in ENCORI database, miR-338-3p could regulate 328 genes of KEGG pathways in cancer (log**1**)  Additional file 1. KEGG Pathways Enrichment Analysis results

Genes (73): ACP1 ACTB ACTG1 ACTN1 ACTN2 ACTN3 ACTN4 AFDN BAIAP2 CDC42 CDH1 CREBBP CSNK2A1 CSNK2A2 CSNK2B CTNNA1 CTNNA2 CTNNA3 CTNNB1 CTNND1 EGFR EP300 ERBB2 FARP2 FER FGFR1 FYN IGF1R INSR IQGAP1 LEF1 LMO7 MAP3K7 MAPK1 MAPK3 MET NECTIN1 NECTIN2 NECTIN3 NECTIN4 NLK PARD3 PTPN1 PTPN6 PTPRB PTPRF PTPRJ PTPRM RAC1 RAC2 RAC3 RHOA SMAD2 SMAD3 SMAD4 SNAI1 SNAI2 SORBS1 SRC SSX2IP TCF7 TCF7L1 TCF7L2 TGFBR1 TGFBR2 TJP1 VCL WAS WASF1 WASF2 WASF3 WASL YES1
Column: 13046_2019_1494_MOESM1_ESM.xlsx-KEGG_pathways_enrichment_analys-Unnamed_10
Caption: analysis in ENCORI database, miR-338-3p could regulate 328 genes of KEGG pathways in cancer (log**1**)  Additional file 1. KEGG Pathways Enrichment Analysis results

Genes (485): AAK1 ABCA9 ABCB8 ABHD14B ABI2 ACACB ACTR2 ADAM17 ADAMTS18 ADGRA2 ADORA1 AGPAT5 AKAP12 AKT3 ALKBH6 ALPK3 AMOTL2 ANAPC16 ANTKMT AP4E1 AP5S1 APEX1 ARFGEF2 ARGLU1 ARHGAP32 ARHGEF10L ARL5A ARMCX3 ARPC1B ATF2 ATG9A ATP10D ATXN7L1 ATXN7L3 ATXN7L3B AZI2 B4GALT7 BAMBI BBX BCL2L2 BNIP2 BNIP5 BRD3 BRD4 BRPF3 BSN BTBD19 C17orf75 C1orf21 CACNA2D1 CACNB4 CADM1 CAMK1D CAMK2A CAMK2G CBFB CBL CCNQ CCNT2 CD276 CDH1 CDK4 CDON CELSR2 CEP20 CHCHD4 CHEK2 CHL1 CHTOP CINP CLCN6 CNOT6 COA3 COL1A1 COLEC10 COPS2 COPS4 COX4I1 CPEB3 CPLX2 CREB3L3 CRELD1 CRK CTBP2 DAB2IP DALRD3 DBNL DCAF11 DCAF12 DCTN3 DCUN1D3 DES DGKB DGKH DLG2 DMRT2 DMTN DNMT3A DNPH1 DUOX1 DUSP16 DUSP2 DVL3 EFNA5 EIF2S1 EIF4E3 ELAPOR1 EN1 EPOR ERC1 ERG28 ESR2 ESYT2 ETS1 EXT1 EYA3 F10 F11R FAF1 FAM120A FAM168A FAM169A FBXL18 FBXL3 FBXO30 FBXO32 FBXO33 FBXW7 FERRY3 FGD1 FGFR2 FKBP1A FKBP1C FMC1-LUC7L2 FMOD FOXP1 FOXP2 FPGS FRMD3 FRRS1L FRS2 FRZB FTCD G6PC2 GATA6 GBX2 GDPD5 GGA1 GGCX GJA9 GMFB GMPR GNAI3 GNAQ GNG12 GNL1 GP2 GPD2 GRIN1 GRK3 GTF2I HACD2 HAPLN1 HAUS3 HCN1 HDIP1 HELZ HEXIM1 HIF1AN HIVEP2 HMOX2 HNF4G HNRNPA2B1 HOXA3 HPSE2 HSPA12A HSPBAP1 HUNK ICOS IGF1 INSM1 IP6K1 IPO9 JDP2 JMJD1C JPT1 KCNA4 KCND2 KCTD16 KDR KIAA1549L KIF2A KLHL12 LAMC1 LARP4 LAS1L LCMT2 LEMD3 LGALSL LMBRD2 LRCH4 LRRC59 LRRC7 LSM14A LSM5 LTA4H LUC7L2 MACC1 MACROD2 MAF MAFB MAN2A1 MANF MAP2 MAP3K2 MAPK1 MAPK1IP1L MAPT MARCHF3 MARK4 MATCAP1 MBD1 MBD5 MECOM MED11 MEF2C METTL21A MIF4GD MIGA2 MLIP MMS19 MNX1 MOG MORC4 MORF4L1 MRRF MSH6 MSL2 MSN MTHFD1L MTUS1 MYCBP2 MYPN MYT1L N4BP2L1 NCKAP1L NDFIP1 NDOR1 NEUROD1 NFATC1 NFE2L1 NFIA NHS NIPAL1 NKX2-1 NNT NOL4 NONO NOVA1 NR3C2 NRP1 NT5C1A NTPCR NUFIP2 ONECUT3 OSBPL3 PABPC1L PANK1 PAX5 PBX1 PCBD2 PCDH1 PCDH11X PCDHB16 PCGF3 PDIK1L PEAK1 PELI3 PEX5L PGM3 PHF20 PI4K2B PIP5KL1 PIRT PKNOX1 PLA2G15 PLA2G3 PLD1 PLD3 PLEKHG3 POLR3A POLR3C POM121 PPM1B PPP1CB PPP1R16B PPP1R1A PPP1R3F PPP4R1 PRDM15 PTEN PTGR3 PTN PTPN12 PTPRT PVALB QNG1 RAB14 RAB23 RAB30 RASA1 RASAL1 RASSF4 RBBP5 RBMS3 RGP1 RGS7BP RIC1 RIMS1 RNASEH2C RNF114 RNF121 RNF141 RNF149 RNF150 RNF217 RPH3A RPP25 RPUSD1 RRM1 RTCB RTL6 RUNX2 SALL1 SAR1A SARM1 SCAI SCARF1 SCN1A SEC31B SEC61A2 SEMA6D SEPSECS SEPTIN4 SEPTIN8 SERINC5 SF3A3 SFPQ SH3D19 SH3PXD2A SHISA6 SIK2 SIRT6 SKIDA1 SLC16A10 SLC22A23 SLC25A16 SLC27A4 SLC30A9 SLC35F5 SLC35G1 SLC44A1 SLC52A3 SLC66A3 SLCO3A1 SLK SMTN SNAP29 SNRPE SNX18 SNX30 SON SOX4 SOX5 SOX6 SP6 SPOCK3 SRGAP3 SRI SRSF2 SS18L1 STAG2 STAT1 STXBP1 STYX SULT4A1 SV2A SYT2 SYT8 TACC1 TAF1 TANC1 TANC2 TAS1R1 TBC1D15 TBC1D25 TBC1D8 TBL1XR1 TCF4 TENT4B TERF2 TERT TEX19 TFG TGFBRAP1 TGOLN2 THBS1 THSD7A TIA1 TIMP4 TM6SF1 TMEM164 TMEM229B TMEM255A TMEM33 TMEM92 TNFSF11 TNN TNRC6B TOR2A TPM3 TRAF3 TRIM33 TRIM73 TRMT112 TSFM TSHZ2 TSPYL1 TSPYL4 TSPYL5 TSR1 TTC39A TTK TTL TUBB6 TXLNA TYRO3 UBE2G1 UBE2K UBE2Q1 UBFD1 UBLCP1 UPK1B USF1 USP15 USP45 USP7 VAMP3 VAV3 VIRMA VPS52 VSIR VWA1 WAPL WNK1 WNK4 WNT2B XIRP1 XKRX XRN1 YBX3 YIF1B YRDC ZBTB10 ZBTB12 ZBTB16 ZBTB18 ZBTB20 ZBTB39 ZBTB43 ZBTB5 ZBTB7B ZDHHC18 ZDHHC21 ZFAND3 ZFHX4 ZFP36L1 ZNF207 ZNF436 ZNF579 ZNF607 ZNF652 ZSCAN12 ZSWIM6 ZZZ3
Column: 13046_2019_1494_MOESM2_ESM.xlsx-Input_informations_for_Venn-TargetScan
Caption: TargetScan Human, microT-CDS, miRpathDB and miRTarBase databases interactive verification; g Input informations (Additional file **2**)  Additional file 2. Target genes of miR-338-3p predicted by biomedical database

Genes (141): ACOT9 ACVR1 ADAM17 ADCY7 ALG9 ALOX5AP ANAPC13 ARHGEF28 ARL4C ATAT1 B3GAT2 BEST3 BTBD9 C1QTNF6 C8A C9orf78 CAPN5 CATSPER4 CCDC14 CCDC9B CCND1 CDC42SE1 CDH2 CRPPA DAB2IP DNAJB2 DSEL EIF4EBP2 EMC2 FAM131B FJX1 FOS FUT4 GATA6 GPR132 GPR146 GPRC5A GRIK3 GRK2 H2BC11 HES4 HIF1A HRH1 ID3 IRS2 ITGB3 KIAA0513 KIAA1210 KIFC1 LCOR LMNB2 LRIG2 LRRC47 MACC1 MAK MAP1A MATCAP2 MID1 MIER1 MMP2 MMP9 MNX1 MORF4L1 MRPL45 MRPS23 MSN MTMR12 MVK MYH9 MYLK4 NCS1 NLRP9 NOVA1 NRP1 NUP43 ORC4 PCARE PCDH7 PFAS PHF3 PHF7 PKLR PKM PLA2G2C PLA2G4B PLEKHA1 PLXNA2 POLR2J3 PREX2 RFTN2 RLIM RNF217 RNF8 RPL35A RPL41 RPP25 RSRC1 RUNX2 SALL1 SCARA3 SCIMP SCML2 SDHAF2 SGTB SHROOM3 SLC25A34 SLC7A5 SLC7A7 SLFN12L SMO SOX4 SSR3 SSX2IP STK25 TAPBP TENM3 TET3 TMEM74B TOM1 TRADD TRAF7 UBE2Q1 UPK3BL1 VHLL VMA12 VPS52 WDR55 WNT9A XRCC2 ZBTB18 ZBTB39 ZBTB7B ZDHHC18 ZEB2 ZFP91 ZKSCAN3 ZNF208 ZNF566 ZNF582 ZNF626 ZWINT
Column: 13046_2019_1494_MOESM2_ESM.xlsx-Input_informations_for_Venn-miRTarBase

Paper: PMC6916056
